Gene lists read by software from the paper's tables and supplementary files (Rummagene). Names were converted to human gene symbols, whatever the organism studied; row order is not kept.

Genes (32): NRG1, ENOX1, IL7R, HDAC9, MYEOV, OIP5, TRNP1, CLDN1, RGS4, MMP10, FGF5, CDCP1, LTB, CXCL8, SERPINB2, APLN, SELE, MAP2, KRT7, CD34, PLAU, CCL5, RGS7, S1PR3, CX3CL1, IL32, CPA4, SERPINE1, VCAM1, CRYAB, CSF3, ICAM1
Column: 44321_2023_Article_17.nxml-Table_1-Gene_name

Genes (35): CPNE5, ANGPTL4, LGR4, C2CD4C, CLEC10A, ELN, IGF2, ABCA8, ZNF853, ADAMTS15, ITGA8, PCDH17, TRMT9B, SCUBE3, OXTR, STAB2, REEP1, IL33, AQP1, STXBP6, RASL10A, SGSM1, ALDH5A1, MATN2, NTN1, TMEM273, LAMC3, FZD10, GPR183, RASSF10, GRIK1, ADAMTS12, SIPA1L2, ABCG2, F8
Column: 44321_2023_Article_17.nxml-Table_2-Gene_name

Genes (36): REEP1, PDGFRA, COL1A1, ADAMTS2, XYLT1, COL6A3, SLC46A3, H2BC18, NTM, DOCK11, COL3A1, SERPINE2, ANXA6, ADGRL3, SELPLG, H3C4, PCSK9, H3C12, KLHL13, H3C13, IGFBP5, H2BC13, ABTB3, GXYLT2, KIAA1549L, H1-1, MT1X, ADAM12, IMPA2, KLF12, CD248, IRS1, SSUH2, TMEM200A, TLR2, ELOVL6
Column: 44321_2023_Article_17.nxml-Table_3-Gene_name

Genes (38): IRS1, GREM1, PRRX1, PLA2G3, IL33R, H1-1, LGR4, TWIST2, REEP1, GXYLT2, SELPLG, H3C13, PCSK9, BAG2, H2BC13, CYP4X1, COL6A3, GSTM1, H2BC18, ADAMTS2, KLF12, FBXO39, SDK1, AK7, IGFBP5, XYLT1, IL31RA, LRRC17, HGF, COL1A1, MT1X, ANPEP, ESX1, H3C12, NTM, ANO4, PDGFRA, COL3A1
Column: 44321_2023_Article_17.nxml-Table_4-Gene_name

Paper: PMC10898257
